Paper: PMC13760776
Source: Rummagene, which extracts columns of genes from supplementary tables. Genes are given as human symbols even where the study used another organism, and not in the table's order.

Column: 13287_2026_5248_MOESM1_ESM.pdf-0-Gene_symbol
Genes (10): LRP2, GAPDH, ATP6AP2, HNF4A, SLC34A3, PODXL, PDGFRA, CDH1, CUBN, VIL1
